Source: Rummagene, which extracts columns of genes from supplementary tables. Genes are given as human symbols even where the study used another organism, and not in the table's order.

Genes (24): ESR1 PTHLH ATG10 TGFBR2 MAP3K1 KCNU1 RNF115 LSP1 ZNF365 CBX8 ZC3H11A FGFR2 TERT PRC1 FTO TEFM SETBP1 HNF4G ZMIZ1 POU5F1B RIN3 TLR6 MRTFA SUB1
Column: oncotarget-09-12796-s004.xlsx-Sheet1-Unnamed_1
Caption: remaining 46 SNPs with BC risk in our Singapore Chinese cohort are reflected in **Supplementary Table 3**

Genes (26): MRTFA CBX8 ZNF365 POU5F1B FGFR2 CCND1 KCNU1 TGFBR2 ATG10 LSP1 TLR6 PRC1 SETBP1 FTO RNF115 ZC3H11A SUB1 ESR1 ZMIZ1 TERT MAP3K1 HNF4G TEFM PTHLH RIN3 ANKLE1
Column: oncotarget-09-12796-s002.xlsx-Sheet1-Unnamed_2
Caption: Genotyping of the 51 SNPs (**Supplementary Table 1**)

Paper: PMC5849174
